Gene lists read by software from the paper's tables and supplementary files (Rummagene). Names were converted to human gene symbols, whatever the organism studied; row order is not kept.

Genes (5): ICAM1, LCN1, CRP, CCL2, IL6
Column: ehp.1307613.nxml--Marker
Caption: A (p = 0.004, Table 3) but not in model B (p = 0.17, **Table 4**)  Association [β (95% CI)] of individual OC pesticides with inflammatory markersa studiedICAM-1VCAM-1E-SelectinIL-6TNF-αCRPMCP-1TLCAbbreviations: CRP, C-reactive protein; p,p’-DDE, dichlorodiphenyldichloroethylene; HCB, hexachlorobenzene; ICAM-1, intercellular adhesion molecule 1; IL-6, interleukin 6; MCP-1, monocyte chemotactic protein-1; TLC, total leucocyte count. TNC, trans-nonachlordane; TNF-α, tumor necrosis factor α; VCAM-1, vascular cell adhesion protein 1. aLinear regression model adjusted for sex, kidney function, smoking, BMI, waist circumference, blood glucose, systolic blood pressure, high-density lipoprotein, low-density lipoprotein, triglycerides, exercise habits, and education.

Paper: PMC4154217
